Gene lists read by software from the paper's tables and supplementary files (Rummagene). Names were converted to human gene symbols, whatever the organism studied; row order is not kept.

Genes (31): ANXA6, CTSB, DLG1, DYNC1I2, EPB41L3, EZR, FTL, HSPB1, ITGA3, KRT7, MSN, MYH10, NHERF1, PDIA4, PDIA6, POR, PSMD2, RAB15, RAB18, RAB1A, RAB1B, RAB2A, RAB33B, RAB35, RAB39A, RAB3A, RAB3B, RAB3D, RALA, RDX, SNX9
Column: ijmm-35-05-1273.nxml--Gene_symbol
Caption: and analyzed by LC-MS/MS. The FCGR2B2 compartment-associated proteins identified by LC-MS/MS are summarized in **Table I**  FCGR2B2 compartment-associated proteins identified by LC-MS/MSHSPB1RALARAB11 ACTSBFTLITGA3MYH10EPB41L3DLG1SPTA 1HSPA 8ANXA6DYNC1I2PORSNX9RDXVIL2RAB1BRAB1ARAB35RAB15RAB33BRAB39AERP5RAB2RAB18RAB2ARAB3DPSMD2HSD3BMSNPDIA4HSPA 5RAB3BRAB3AKRT7SLC9A3R1ACTA 3

Paper: PMC4380207
